Paper: PMC7877356
Source: Rummagene, which extracts columns of genes from supplementary tables. Genes are given as human symbols even where the study used another organism, and not in the table's order.

Column: CAM4-10-529-s001.doc-0-ABL1
Caption: and deletion alterations (indels), and copy number alterations (CNAs) in 309 cancer‐related genes (Table **S1**)  Supplementary Material  Click here for additional data file
Genes (30): ARAF, AXL, BRCA1, CASP8, CD79A, CDKN2A, CSF3R, DDR2, ERBB2, FANCC, FGF3, FLT3, GNAQ, ID3, JAK1, KIT, MAP2K4, MERTK, MST1R, NF2, NTRK1, PBRM1, PIK3R1, PRKCI, RAD51C, RICTOR, SGK1, SPEN, TET2, VEGFA

Column: CAM4-10-529-s001.doc-0-ACVR1B
Caption: and deletion alterations (indels), and copy number alterations (CNAs) in 309 cancer‐related genes (Table **S1**)  Supplementary Material  Click here for additional data file
Genes (30): ARFRP1, BAP1, BRCA2, CBFB, CD79B, CDKN2B, CTCF, DIS3, ERBB3, FANCG, FGF4, FOXL2, GNAS, IDH1, JAK2, KLHL6, MAP3K1, MET, MTAP, NFE2L2, NTRK2, PDCD1, PIM1, PTCH1, RAD51D, RNF43, SMAD2, SPOP, TGFBR2, VHL

Column: CAM4-10-529-s001.doc-0-AKT1
Caption: and deletion alterations (indels), and copy number alterations (CNAs) in 309 cancer‐related genes (Table **S1**)  Supplementary Material  Click here for additional data file
Genes (28): ARID1A, BARD1, BRD4, CBL, CDC73, CDKN2C, CTNNA1, DNMT3A, ERBB4, FANCL, FGF6, FUBP1, GRM3, IDH2, JAK3, MAP3K13, MITF, MTOR, NFKBIA, NSD2, NTRK3, PMS2, PTEN, RAD52, ROS1, SMAD4, SRC, TIPARP

Column: CAM4-10-529-s001.doc-0-AKT2
Caption: and deletion alterations (indels), and copy number alterations (CNAs) in 309 cancer‐related genes (Table **S1**)  Supplementary Material  Click here for additional data file
Genes (28): ASXL1, BCL2, BRIP1, CCND1, CDH1, CEBPA, CTNNB1, DOT1L, ERCC4, FAS, FGFR1, GABRA6, GSK3B, IGF1R, JUN, MAPK1, MKNK1, MUTYH, NKX2-1, NSD3, P2RY8, PDGFRA, POLD1, PTPN11, RAD54L, RPTOR, STAG2, TNFAIP3

Column: CAM4-10-529-s001.doc-0-AKT3
Caption: and deletion alterations (indels), and copy number alterations (CNAs) in 309 cancer‐related genes (Table **S1**)  Supplementary Material  Click here for additional data file
Genes (29): ATM, BCL2L1, BTG1, CCND2, CDK12, CHEK1, CUL3, EED, ERG, FBXW7, FGFR2, GATA3, H3-3A, IKBKE, KDM5A, KRAS, MCL1, MLH1, MYC, NOTCH1, PALB2, PDGFRB, POLE, PTPRO, RAF1, SDHA, STAT3, TNFRSF14, WT1

Column: CAM4-10-529-s001.doc-0-ALK
Caption: and deletion alterations (indels), and copy number alterations (CNAs) in 309 cancer‐related genes (Table **S1**)  Supplementary Material  Click here for additional data file
Genes (30): ATR, BCL2L2, BTG2, CCND3, CDK4, CHEK2, CUL4A, EGFR, ERRFI1, FGF10, FGFR3, GATA4, HDAC1, IKZF1, KDM5C, LTK, MDM2, MPL, MYCL, NOTCH2, PDK1, PPARG, PRKN, QKI, RARA, SDHB, SMO, STK11, TP53, XPO1

Column: CAM4-10-529-s001.doc-0-ALOX12B
Caption: and deletion alterations (indels), and copy number alterations (CNAs) in 309 cancer‐related genes (Table **S1**)  Supplementary Material  Click here for additional data file
Genes (30): ATRX, BCL6, BTK, CCNE1, CDK6, CIC, CXCR4, EP300, ESR1, FGF12, FGFR4, GATA6, HGF, INPP4B, KDM6A, LYN, MDM4, MRE11, MYCN, NOTCH3, PARP1, PIK3C2B, PPP2R1A, RAC1, RB1, SDHC, SNCAIP, SUFU, TSC1, XRCC2

Column: CAM4-10-529-s001.doc-0-AMER1
Caption: and deletion alterations (indels), and copy number alterations (CNAs) in 309 cancer‐related genes (Table **S1**)  Supplementary Material  Click here for additional data file
Genes (29): AURKA, BCOR, CD22, CDK8, CREBBP, CYP17A1, EMSY, EPHA3, EZH2, FGF14, FH, HNF1A, IRF2, KDR, MAF, MED12, MSH2, MYD88, NPM1, PARP2, PIK3C2G, PPP2R2A, RAD21, RBM10, SDHD, SOCS1, SYK, TSC2, ZNF217

Column: CAM4-10-529-s001.doc-0-APC
Caption: and deletion alterations (indels), and copy number alterations (CNAs) in 309 cancer‐related genes (Table **S1**)  Supplementary Material  Click here for additional data file
Genes (30): AURKB, BCORL1, CALR, CD274, CDKN1A, CRKL, DAXX, EPHB1, FGF19, FLCN, GNA11, HRAS, IRF4, KEAP1, MAP2K1, MEF2B, MSH3, NBN, NRAS, PARP3, PIK3CA, PRDM1, RAD51, REL, SETD2, SOX2, TBX3, TENT5C, TYRO3, ZNF703

Column: CAM4-10-529-s001.doc-0-AR
Caption: and deletion alterations (indels), and copy number alterations (CNAs) in 309 cancer‐related genes (Table **S1**)  Supplementary Material  Click here for additional data file
Genes (29): AXIN1, BRAF, CARD11, CD70, CDKN1B, CSF1R, DDR1, EPHB4, FANCA, FGF23, FLT1, GNA13, HSD3B1, IRS2, KEL, MAP2K2, MEN1, MSH6, NF1, NT5C2, PAX5, PIK3CB, PRKAR1A, RAD51B, RET, SF3B1, SOX9, TEK, U2AF1

Column: CAM4-10-529-s001.doc-7-Gene
Caption: and deletion alterations (indels), and copy number alterations (CNAs) in 309 cancer‐related genes (Table **S1**)  Supplementary Material  Click here for additional data file
Genes (30): AKT1, AKT3, AR, ATM, BRAF, CCND1, CDK12, CDK4, CDKN2A, ERBB2, ERBB3, ESR1, EZH2, FBXW7, FGFR1, FGFR2, HRAS, KDR, KRAS, MDM2, NF1, NF2, PDGFRA, PIK3CA, PTCH1, PTEN, RAF1, SF3B1, STK11, TSC1
